Paper: PMC9184807
Gene lists read by software from the paper's tables and supplementary files (Rummagene). Names were converted to human gene symbols, whatever the organism studied; row order is not kept.

Column: mmc2.xlsx-table_S9_1-gene; mmc2.xlsx-table_S9_10-gene
Caption: Document S2. Tables S8–S9.10
Genes (264): ABCC1, ACD, ACTA1, ACTG1, ACTG2, ACTL6B, ACTN4, AFG3L2, AIRE, ALDH18A1, ANKH, AP1G1, APP, ARHGEF10, ARID1A, ASH1L, ASPRV1, ATP6V1B2, AUTS2, BCO1, BICD2, BMPR2, CACNG2, CAMK2A, CAMK2B, CAPN3, CAPN5, CASR, CCDC50, CCNF, CD164, CDH15, CEACAM16, CEBPA, CEP85L, CHAMP1, CHCHD10, CHCHD2, CHN1, CHRNA2, CHRNA4, CHRNB2, CIC, CLCN1, CLCN7, CLTC, CNP, COCH, COL11A1, COL11A2, COL1A1, COL1A2, COL2A1, COL4A1, COL4A3, COL4A4, COL6A1, COL6A3, COL7A1, CPT1C, CRYAA, CRYM, CTCF, CTNNB1, CUL3, DCAF8, DEAF1, DIAPH1, DIAPH3, DMXL2, DNA2, DNM2, DNMT1, DPP6, DSPP, DVL1, DYNC1H1, DYRK1A, EBP, EDAR, EDARADD, EEF1A2, EGR2, ELANE, ELN, ENAM, ERLIN2, ESPN, ESR1, EYA4, FBLN5, FBN1, FGF23, FGFR2, FIG4, FLG, FOXN1, FZD2, GANAB, GATAD2B, GDF3, GDF6, GFI1, GH1, GJB2, GJB3, GJB4, GJB6, GNA11, GNAS, GNAT1, GNB1, GNB4, GREB1L, GRHL2, GRIN1, GRIN2B, GSDME, HBB, HCN4, HIVEP2, HNF1B, HTRA1, IGHMBP2, INF2, IRF6, ITPR1, KAT6B, KCNQ1, KCNQ4, KCNQ5, KDM4B, KIF1A, KIF1B, KIF5A, KIRREL3, KLHL3, KMT5B, KRT74, LDLR, LMNB1, LMNB2, LMX1A, LRP5, LRP6, LRRC8A, LRRK2, MBD5, MCM2, MEFV, MMP13, MMP20, MORC2, MPZ, MYH14, MYH9, MYO1A, MYO6, MYO7A, MYT1L, NAA10, NAA15, NEFL, NIPA1, NLRP3, NOTCH3, NR3C2, NUS1, OPA1, OSBPL2, P2RX2, P4HA2, PAX6, PDE10A, PDE6B, PDE8B, PDK3, PDYN, PIK3CA, PKD1, PKD2, PLEKHM1, PLS1, PMP22, POLG, POLG2, POU4F3, PPP2R1A, PPP2R5D, PRIMPOL, PROC, PROS1, PSEN1, PSEN2, PTPRQ, PURA, RAC1, REEP1, RHO, RNF170, ROR2, RRM2B, RTEL1, RTN2, SCN1A, SET, SETBP1, SETD5, SETX, SIX1, SLC16A1, SLC17A8, SLC25A4, SLC33A1, SLC39A5, SLC44A4, SLC4A1, SLCO2A1, SMARCA4, SMARCB1, SNRNP200, SOX11, SPAST, SPTBN2, SRP54, STAG1, STAT3, STAT5B, STRC, SYNE1, SYNE2, SYNGAP1, TBC1D24, TBL1XR1, TCF3, TCIRG1, TECTA, TERT, THRB, TINF2, TLK2, TMC1, TMEM43, TNC, TREX1, TRIO, TRPV4, TRRAP, TUBB1, TUBB4A, TWNK, UBAP1, UMOD, VAPB, WDFY3, WFS1, WNT5A, YARS1, ZBTB18, ZFYVE27, ZMYND11, ZNF292, ZNF462, ZNF644

Column: mmc2.xlsx-table_S9_2-gene
Caption: Document S2. Tables S8–S9.10
Genes (162): ACD, ACTG1, ALDH18A1, ANKH, APP, ARHGEF10, ARID1A, ASH1L, ATP6V1B2, AUTS2, BCO1, BICD2, CAMK2B, CASR, CCDC50, CD164, CDH15, CHAMP1, CHCHD2, CHRNA2, CHRNA4, CHRNB2, CLCN1, CLCN7, CLTC, COCH, COL11A1, COL11A2, COL1A1, COL2A1, COL4A1, COL4A3, COL4A4, COL7A1, CPT1C, CTCF, CTNNB1, CUL3, DEAF1, DIAPH1, DMXL2, DNA2, DNM2, DNMT1, DOCK8, DSPP, DYNC1H1, DYRK1A, EBP, EDAR, EDNRB, EEF1A2, ELANE, ELN, EPB41L1, ESPN, ESR1, EYA4, FBLN5, FBN1, FGF23, GATAD2B, GDF6, GFI1, GH1, GJB2, GJB3, GJB6, GNAS, GNAT1, GNB1, GNB4, GREB1L, GRHL2, GRIN1, GRIN2B, GSDME, HBB, HCN4, HIVEP2, HTRA1, IGHMBP2, INF2, ITPR1, KCNQ4, KCNQ5, KIF1A, KLHL3, KMT5B, LDLR, LMNB1, LRRK2, MBD5, MC4R, MCM2, MEFV, MYH14, MYH9, MYO6, MYO7A, MYT1L, NAA15, NIPA1, NOTCH3, NR3C2, OPA1, PDE10A, PDE6B, PDE8B, PDK3, PKD1, PKD2, PLS1, POLG, POLG2, POU4F3, PPP2R1A, PROC, PROS1, PSEN2, PURA, REEP1, RHO, RNF170, RRM2B, RTEL1, SCN1A, SETBP1, SETD5, SIX1, SLC17A8, SLC25A4, SLC4A1, SMARCB1, SOST, SPAST, SPTBN2, STAG1, STAT3, SYNE1, SYNE2, SYNGAP1, TBC1D24, TBL1XR1, TECTA, TERT, THRB, TINF2, TLK2, TMC1, TREX1, TRIO, TUBB4A, TWNK, UBAP1, VAPB, WDFY3, WFS1, YARS1, ZFYVE27, ZMYND11, ZNF292

Column: mmc2.xlsx-table_S9_3-gene
Caption: Document S2. Tables S8–S9.10
Genes (126): ACD, ACTG1, ALDH18A1, ANKH, ARHGEF10, ARID1A, ASH1L, BICD2, CAPN3, CASR, CCDC50, CHRNA2, CHRNA4, CHRNB2, CLCN1, CLTC, COCH, COL11A2, COL1A2, COL2A1, COL4A3, COL4A4, CTCF, CTNNB1, CUL3, DIABLO, DIAPH1, DIAPH3, DNA2, DNM2, DYNC1H1, DYRK1A, EBP, EDAR, EDARADD, ELANE, ELN, ESR1, EYA4, FBN1, FGF23, FLG, GATAD2B, GDF6, GFI1, GJB2, GJB6, GNAT1, GNB4, GRIN1, GRIN2B, GSDME, HCN4, HIVEP2, HTRA1, IGHMBP2, INF2, ITPR1, KCNQ5, KIF1A, KIRREL3, KLHL3, LMNB1, LRP6, LRRC8A, LRRK2, MBD5, MEFV, MPZ, MYH14, MYH9, MYO6, MYO7A, MYT1L, NLRP3, NOTCH3, NR3C2, OPA1, PDE6B, PDE8B, PDK3, PKD2, PLS1, POLG2, PPP2R5D, PROC, PROS1, PURA, RAC1, REEP1, RHO, RNF170, RRM2B, RTEL1, SCN2A, SETBP1, SETD5, SIX1, SLC12A2, SLC17A8, SLC25A4, SLC4A1, SMARCA4, SPAST, SPTBN2, STAT3, SYNE1, SYNE2, SYNGAP1, TBC1D24, TCF3, TECTA, TERT, THRB, TINF2, TLK2, TMC1, TMEM43, TRIO, TUBB4A, TWNK, VAPB, WDFY3, WFS1, YARS1, ZMYND11

Column: mmc2.xlsx-table_S9_4-gene
Caption: Document S2. Tables S8–S9.10
Genes (139): ACD, ACTG1, ALDH18A1, ANKH, ARHGEF10, ARID1A, ASH1L, AUTS2, BICD2, CAPN3, CASR, CCDC50, CEP85L, CHAMP1, CHCHD10, CHCHD2, CHRNA2, CHRNA4, CHRNB2, CIC, CLCN1, CLTC, COCH, COL11A2, COL1A2, COL2A1, COL4A3, COL4A4, CPT1C, CTCF, CTNNB1, CUL3, DIABLO, DIAPH1, DIAPH3, DMXL2, DNM2, DSPP, DYNC1H1, DYRK1A, EBP, EDAR, EDARADD, ELANE, ELN, ESR1, EYA4, FBN1, FGF23, FLG, GATAD2B, GDF6, GFI1, GJB2, GJB6, GNAT1, GNB1, GNB4, GRIN1, GRIN2B, GSDME, HCN4, HIVEP2, HTRA1, IGHMBP2, INF2, ITPR1, KAT6B, KCNQ5, KIF1A, KLHL3, LMNB1, LRP6, LRRC8A, LRRK2, MBD5, MEFV, MPZ, MYH14, MYH9, MYO6, MYO7A, MYT1L, NLRP3, NOTCH3, NR3C2, OPA1, PDE6B, PDE8B, PDK3, PDYN, PKD2, PLS1, POLG2, POU4F3, PPP2R5D, PROC, PROS1, PURA, RAC1, REEP1, RHO, RRM2B, RTEL1, SCN2A, SETBP1, SETD5, SLC12A2, SLC17A8, SLC25A4, SLC4A1, SMARCA4, SOX11, SPAST, SPTBN2, STAT3, SYNE1, SYNE2, SYNGAP1, TBC1D24, TBL1XR1, TCF3, TECTA, TERT, THRB, TINF2, TLK2, TMC1, TMEM43, TRIO, TTBK2, TUBB4A, TWNK, VAPB, WDFY3, WFS1, YARS1, ZFYVE27, ZMYND11

Column: mmc2.xlsx-table_S9_5-gene
Caption: Document S2. Tables S8–S9.10
Genes (169): ACD, ACTG1, ACTN2, ALDH18A1, ANKH, ARHGEF10, ARID1A, ASH1L, AUTS2, BICD2, CACNG2, CAMK2A, CAMK2B, CAPN3, CASR, CCDC50, CD164, CDH15, CEACAM16, CHCHD10, CHRNA2, CHRNA4, CHRNB2, CIC, CLCN1, CLCNKB, CLTC, CNP, COCH, COL11A2, COL1A1, COL2A1, COL4A3, COL4A4, COL7A1, CPT1C, CRH, CTNNB1, CUL3, DEAF1, DIABLO, DIAPH1, DIAPH3, DMXL2, DNM2, DNMT1, DPP6, DSPP, DVL1, DYNC1H1, DYRK1A, EBP, EDAR, ELANE, ELN, EPB41L1, ERLIN2, ESR1, EYA4, FBLN5, FBN1, FGF23, FHL1, GATAD2B, GDF3, GDF6, GFI1, GH1, GJB2, GJB6, GNAS, GNAT1, GNB4, GRHL2, GRIN1, GRIN2B, GSDME, HCN4, HIVEP2, HTRA1, IGHMBP2, INF2, IRF6, ITPR1, KCNQ4, KCNQ5, KDM4B, KIF1A, KIRREL3, KLHL3, LMNB1, LRP5, LRRC8A, LRRK2, LTBP2, MBD5, MEFV, MPZ, MYH14, MYH9, MYO1A, MYO6, MYO7A, MYT1L, NAA15, NEFL, NOTCH3, NR3C2, OPA1, PDE10A, PDE6B, PDE8B, PDK3, PKD1, PKD2, POLG, POU4F3, PPP2R1A, PPP2R5D, PROC, PROS1, PURA, RAC1, REEP1, RHO, ROR2, RRM2B, RTEL1, SCN1A, SETBP1, SETD5, SIX1, SLC17A8, SLC25A4, SLC4A1, SLCO2A1, SMARCA4, SMARCB1, SOX11, SPAST, SPTBN2, SRP54, STAG1, STAT3, STAT5B, SYNE1, SYNE2, SYNGAP1, TBC1D24, TBL1XR1, TECTA, TERT, THRB, TINF2, TLK2, TMC1, TNC, TRIO, TUBB4A, TWNK, UBAP1, UMOD, VAPB, WDFY3, WFS1, YARS1, ZBTB18, ZFYVE27, ZMYND11

Column: mmc2.xlsx-table_S9_6-gene
Caption: Document S2. Tables S8–S9.10
Genes (214): ACD, ACTG1, ACTG2, AFG3L2, ALDH18A1, ANKH, APP, ARHGEF10, ARID1A, ASH1L, ASPRV1, ATP6V1B2, AUTS2, BCO1, BICD2, CACNG2, CAMK2A, CAMK2B, CAPN3, CASR, CCDC50, CCNF, CD164, CDH15, CEACAM16, CEP85L, CHAMP1, CHCHD10, CHCHD2, CHRNA2, CHRNA4, CHRNB2, CIC, CLCN1, CLCN7, CLCNKB, CLTC, CNP, COCH, COL11A1, COL11A2, COL1A1, COL1A2, COL2A1, COL4A1, COL4A3, COL4A4, COL7A1, CPT1C, CRX, CRYAA, CRYM, CTCF, CTNNB1, CUL3, DEAF1, DIAPH1, DIAPH3, DMXL2, DNA2, DNM2, DNMT1, DOCK8, DPP6, DSPP, DVL1, DVL3, DYNC1H1, DYRK1A, EBP, EDAR, EDARADD, EEF1A2, ELANE, ELN, ENAM, EPB41L1, ESR1, EYA4, FBLN5, FBN1, FGF23, FOXN1, GANAB, GATAD2B, GDF6, GFI1, GH1, GJA1, GJB2, GJB3, GJB6, GNAS, GNAT1, GNB1, GNB4, GP1BA, GREB1L, GRHL2, GRIN1, GRIN2B, GSDME, HBB, HCN4, HIVEP2, HNF1B, HOMER2, HTRA1, IGHMBP2, INF2, IRF6, ITPR1, KAT6B, KCNQ4, KCNQ5, KDM4B, KIF1A, KIRREL3, KLHL3, KRT74, LMNB1, LRP5, LRP6, LRRC8A, LRRK2, LTBP2, MBD5, MEFV, MPZ, MYH14, MYH9, MYO1A, MYO6, MYO7A, MYT1L, NAA15, NOTCH3, NR3C2, NUS1, OPA1, P2RX2, PDE10A, PDE6B, PDE8B, PDK3, PKD1, PKD2, PLS1, PMP22, POLG, POLG2, POU4F3, PPP2R1A, PPP2R5D, PROC, PROS1, PSEN1, PSEN2, PURA, RAB39B, RAC1, REEP1, REST, RHO, RNF170, ROR2, RRM2B, RTEL1, SCN1A, SETBP1, SETD5, SIX1, SLC17A8, SLC25A4, SLC44A4, SLC4A1, SMARCA4, SMARCB1, SOST, SOX11, SPAST, SPTBN2, SRP54, STAG1, STAT3, SYNE1, SYNE2, SYNGAP1, TBC1D24, TBL1XR1, TCF3, TECTA, TERT, THRB, TINF2, TLK2, TMC1, TNC, TRIO, TRPV4, TRRAP, TUBB4A, TWNK, UBAP1, UMOD, VAPB, WDFY3, WFS1, WNT5A, YARS1, ZBTB18, ZFYVE27, ZMYND11, ZNF292

Column: mmc2.xlsx-table_S9_7-gene; mmc2.xlsx-table_S9_8-gene
Caption: Document S2. Tables S8–S9.10
Genes (207): ACD, ACTG1, ACTL6B, ACTN2, AFG3L2, ALDH18A1, ANKH, APP, ARHGEF10, ARID1A, ASH1L, ASPRV1, ATP6V1B2, AUTS2, BICD2, BMPR2, CACNG2, CAMK2A, CAMK2B, CAPN3, CASR, CCDC50, CDH15, CEACAM16, CEL, CERT1, CHCHD10, CHRNA2, CHRNA4, CHRNB2, CIC, CLCN1, CLCN7, CLTC, CNP, COCH, COL11A1, COL11A2, COL1A1, COL1A2, COL4A3, COL4A4, COL6A1, COL7A1, CPT1C, CRH, CRYM, CTCF, CTNNB1, CUL3, DEAF1, DIAPH1, DIAPH3, DMXL2, DNA2, DNM2, DNMT1, DPP6, DSPP, DVL1, DVL3, DYNC1H1, DYRK1A, EBP, EDAR, EDARADD, EGR2, ELANE, ELN, ENAM, EPB41L1, ERLIN2, ESR1, EYA4, FBN1, FGF23, FHL1, FZD2, GANAB, GATAD2B, GDF3, GDF6, GFI1, GH1, GJB2, GJB6, GNA11, GNAT1, GNB1, GNB4, GRHL2, GRIN1, GRIN2B, GSDME, HBB, HCN4, HERC2, HIVEP2, HOMER2, HSPD1, HTRA1, IGHMBP2, INF2, IRF6, ITPR1, KAT6B, KCNQ1, KCNQ4, KCNQ5, KDM4B, KIF1A, KLHL3, KRT74, LMNB1, LMNB2, LMX1A, LRP5, LRRK2, MBD5, MEFV, MMP13, MPZ, MYH14, MYH9, MYO1A, MYO6, MYO7A, MYT1L, NAA15, NEFL, NLRP3, NOTCH3, NR3C2, NUS1, OPA1, P2RX2, P4HA2, PDE6B, PDE8B, PDK3, PDYN, PKD1, PKD2, POLG, POLG2, POU4F3, PPP2R1A, PPP2R5D, PRKCG, PROC, PROS1, PRPF8, PURA, RAB39B, REEP1, RHO, RNF170, RRM2B, RTEL1, SET, SETBP1, SETD5, SH3TC2, SIX1, SLC12A2, SLC17A8, SLC25A4, SLC33A1, SLC39A5, SLC4A1, SMARCA4, SMARCB1, SOX11, SPAST, SPTBN2, STAG1, STAT3, STAT5B, STRC, SYNE1, SYNE2, SYNGAP1, TBC1D24, TBL1XR1, TCF3, TECTA, TERT, THRB, TINF2, TLK2, TMC1, TNC, TRIO, TUBB1, TUBB4A, TWNK, UMOD, VAMP1, VAPB, WDFY3, WFS1, WNT5A, YARS1, ZBTB18, ZFYVE27, ZMYND11, ZNF644

Column: mmc2.xlsx-table_S9_9-gene
Caption: Document S2. Tables S8–S9.10
Genes (248): ABCC1, ACD, ACTG1, ACTL6B, ACTN2, AFG3L2, ALDH18A1, ANKH, APP, ARHGEF10, ARID1A, ASH1L, ASPRV1, ATL1, ATP6V1B2, AUTS2, BICD2, BMPR2, CACNG2, CAMK2A, CAMK2B, CAPN3, CASR, CCDC50, CDH15, CEACAM16, CEL, CEP85L, CERT1, CHAMP1, CHCHD10, CHN1, CHRNA2, CHRNA4, CHRNB2, CIC, CLCN1, CLCN7, CLTC, CNP, COCH, COL11A1, COL11A2, COL1A1, COL1A2, COL4A3, COL4A4, COL6A1, COL7A1, CPT1C, CRH, CRX, CRYM, CTCF, CTNNB1, CUL3, DEAF1, DIABLO, DIAPH1, DIAPH3, DMXL2, DNA2, DNM2, DNMT1, DPP6, DSPP, DVL1, DVL3, DYNC1H1, DYRK1A, EBP, EDAR, EDARADD, EEF1A2, EGR2, ELANE, ELMOD3, ELN, ENAM, EPB41L1, ERLIN2, ESPN, ESR1, EYA4, FBLN5, FBN1, FGF23, FHL1, FIG4, FZD2, GANAB, GARS1, GATAD2B, GDF3, GDF6, GFI1, GH1, GJB2, GJB6, GNA11, GNAT1, GNB1, GNB4, GP1BA, GREB1L, GRHL2, GRIN1, GRIN2B, GSDME, HBB, HCN4, HERC2, HIVEP2, HOMER2, HR, HSPD1, HTRA1, IGHMBP2, INF2, IRF6, ITPR1, KAT6B, KCNQ1, KCNQ4, KCNQ5, KDM4B, KIF1A, KLHL3, KMT5B, KRT74, LMNB1, LMNB2, LMX1A, LRP5, LRP6, LRRC8A, LRRK2, MBD5, MC4R, MCM2, MEFV, MMP13, MPZ, MYH14, MYH9, MYO1A, MYO6, MYO7A, MYT1L, NAA15, NEFL, NIPA1, NLRP3, NOTCH3, NR3C2, NUS1, OPA1, OSBPL2, P2RX2, P4HA2, PDE10A, PDE6B, PDE8B, PDK3, PDYN, PKD1, PKD2, PLS1, POLG, POLG2, POU4F3, PPP2R1A, PPP2R5D, PRIMPOL, PRKCG, PROC, PROS1, PRPF8, PSEN1, PTPRQ, PURA, RAB39B, RAC1, REEP1, REST, RHO, RNF170, ROR2, RRM2B, RTEL1, SCD5, SCN1A, SET, SETBP1, SETD5, SETX, SH3TC2, SIX1, SLC12A2, SLC17A8, SLC25A4, SLC33A1, SLC39A5, SLC44A4, SLC4A1, SLCO2A1, SMARCA2, SMARCA4, SMARCB1, SNRNP200, SOX11, SPAST, SPTBN2, SRP54, STAG1, STAT3, STAT5B, STRC, SYNE1, SYNE2, SYNGAP1, TBC1D24, TBL1XR1, TCF3, TECTA, TERT, THRB, TINF2, TLK2, TMC1, TMEM43, TNC, TRIO, TRPV4, TUBB1, TUBB4A, TWNK, UMOD, VAMP1, VAPB, WDFY3, WFS1, WNT5A, YARS1, ZBTB18, ZFYVE27, ZMYND11, ZNF644
